Paper: PMC4082630
Gene lists read by software from the paper's tables and supplementary files (Rummagene). Names were converted to human gene symbols, whatever the organism studied; row order is not kept.

Column: 12864_2014_6195_MOESM4_ESM.xlsx-Feuil1-Gene_name
Caption: Of the **4**  Additional file 4: Table S4: P. margaritifera genes potentially involved in sex determination/differentiation and gametogenesis. (XLSX 19 KB)
Genes (48): SYCP3, SRD5A1, SOHLH2, NR2C2, AKT1, DMRT2, REC8, DEDD, SOX9, TCF21, PELO, SF1, GGNBP2, SMO, SHC2, SLC25A19, GMCL1, PTPRF, NANOS3, CYP17A1, TSNAX, ZMYND15, EGFR, STAT5B, EEF2, FMN2, PIWIL1, KDM2B, HERC4, ATM, BOLL, PAQR8, TDRD1, MOS, NLRP14, SLCO4C1, TSSK1B, XRN2, PRDM9, EIF2B5, MAP3K4, MOV10L1, FOXL2, TESK2, SIAH1, BAG6, DMRT1, SPO11
